Paper: PMC9247157
Source: Rummagene, which extracts columns of genes from supplementary tables. Genes are given as human symbols even where the study used another organism, and not in the table's order.

Column: Table1.XLSX-Annotated_Consensus_Peaks-SYMBOL
Caption: Click here for additional data file
Genes (1581): RBFOX3 DTL DPP10 DNAI3 PM20D2 CAV1 ELN CHST3 NCKAP5 CCDC157 AMN KMT2C IQSEC1 DPP6 ATP6V0A2 UNC5B ATXN7L3B GAK CPLX2 HBS1L ADGRL3 SCGB1C1 HBEGF IGDCC4 OR5B3 CBLC RELB EYA4 DIS3L BRINP1 FIGN DUT NIPAL4 RPTOR TUT7 SLC10A2 RTTN MXRA8 SNCA CMIP NPAS1 KDM3A EFR3A PRIMA1 GPRIN2 ACLY MON1B RBX1 RYK KCNJ6 TMEM94 PTK2B TBXAS1 POLA2 COL4A3 GRAMD1B ZDHHC7 ZNF384 MUC4 PHACTR1 CPA6 ADRA1D PCSK6 ALKAL1 KCNJ12 CACNB1 SH2D1A SCNN1B AGAP3 PKD2L2 TRAT1 VPS53 CLIP1 AFAP1L2 ADGRV1 FGF12 VPREB1 FBN2 MBOAT1 SEMA3D BMPER BMF FCER2 MTERF1 SNW1 TET1 POR KPTN COL1A2 NPAS3 VIL1 SLC35B1 GAS6 PLXNC1 GSTO1 ZSWIM5 HIPK1 KCNE1 DLG2 TTLL11 MRPL33 SBF2 NECAB3 PLA2G4D COL6A3 MYO3A PGAM5 ZNF827 MTUS2 WTIP PPFIA3 TENT5B NPBWR2 IGSF9B GATD3 VSIG10L BBX NYX KLHL31 SOHLH1 PRKG2 CST7 MYLK2 PCDHA13 FDX1 CRIPTO3 CRY2 GPR137B SDE2 CCSER1 SMAD6 MME ZNF91 RNLS PBX4 VOPP1 KPLCE BCAS3 TMEM61 DGLUCY FAM53A SHROOM3 CDH23 CXCL13 HNF4G TNNT3 ANXA6 GRK6 MYO1D SLC9A5 TMPRSS9 ATRNL1 CACNA1A KLHL42 ACVR1B MCC LZTS2 ZNF814 COG8 DPYSL3 CMKLR1 SRC SIPA1L3 MACROH2A1 NLRC3 GLB1L3 EIF2AK4 GABRR1 INPP5A APTX TRIO SPACA1 C3orf70 NCAPG FAM193B CFAP276 WNT4 ABLIM2 ATP6V1G3 SLC12A2 SLC4A10 PCDH15 RS1 RMDN1 AOPEP PLEKHG5 WHRN KIAA1549 DUSP22 SLC30A1 SPATA20 NACAD NPIPB15 ANXA11 CUL2 CHST15 PAK1 PRKCE TULP2 FAM120C PCDH17 ASTL SYDE1 RELL1 CAPN8 IQCM RTN4 SLCO3A1 FAM89A COX7B2 SCFD1 CTNNA1 ECHDC3 AP2A1 ARHGAP44 OMA1 MBNL2 ANKHD1 PPP2R2B MPP4 HHLA2 ADAMTS12 AUTS2 THUMPD2 TAT BMP6 BMPR1B COL15A1 DEFB115 RAPH1 LPIN1 NCEH1 ALX3 KMT5B FSTL4 SLC4A1 PSKH1 HMGN2 PRKAG2 CCDC159 PSMD1 GPNMB CLCN6 RASD2 DOK5 BANF2 KCNE2 MKRN1 SYPL1 ARHGEF4 EPB41L2 TBX4 LRRC47 CFAP97 FABP4 YAF2 CDH18 CUL3 ZC3H8 FAM110B LTK CNTLN KLC1 UNC5D BOD1 PROS1 ANGEL1 ACP7 EPB41L1 PDZRN3 HSD17B3 PACRG PDXDC1 ARHGAP11A VPS13B INSYN1 BLCAP GHR CDKN1C GBA2 ABCD3 SPCS3 CLPTM1 NME9 STXBP2 WDR17 TRAF3 ENTREP2 CLVS1 SCAPER TM9SF4 ADAR C11orf16 ATXN10 RFC5 IQGAP2 EXD3 ERICH1 ABR PPP1R14C FHAD1 DCPS CPSF2 LINGO4 UTRN AGMO PAK6 INIP LYPLA2 PRDX3 WNT3A ADAMTS6 MRAP2 INHBA PPFIBP2 RASA2 TRIM46 STAT4 LYPD1 RNF146 EDC4 HMCN1 ALPK1 UIMC1 PGM3 CAPN13 LONP2 FKRP SLC6A18 KCNK1 KCNK10 HTRA1 MRTFA PHF2 SLC8B1 PSME3 MEGF11 STAT6 SMCP SCML4 LMNTD1 ARHGEF3 SEMA3A MYB DYRK2 ZNF483 ZNF608 PDE1B UTP11 DENND1B EIF3H ZNF341 KCTD12 PDPK1 SLC12A7 NFKB2 CUL4A TSHZ2 PLA2G15 LAMC3 STARD13 ARHGEF2 SPART SASH1 TNS3 RAB30 HELZ FREM1 THAP10 HEATR4 SPRTN IPO5 RNASE1 DNAH14 BEND3 NANOS2 EDN2 SHB ZBTB7C PSEN2 VCF1 SLC1A6 NRP2 C21orf140 DGKH CCDC185 CCDC60 RPS15A CYB561A3 IGLON5 FCRL5 CFAP46 MED10 MUC15 NUP205 CTXN3 ADGRB3 ZC2HC1B IREB2 NSFL1C SLC17A9 TMEM163 FAM178B CLCN7 HMBS SLC25A19 MYPOP KCTD15 GAS7 CASZ1 ITGA11 ARID1B MYC QNG1 PTPRE RPIA UBE2H CHST10 SORCS2 CELF5 PLXNA2 CHN2 TMEFF2 RPL7L1 ATP2B4 OMP GTF2H3 AAR2 SAP130 ZMAT2 TTC8 PCNX2 PARD3B TEX47 ARHGAP28 MELK ARL4C MTUS1 MYT1 PDIA6 UXS1 SNX33 EFCAB6 RAPGEF1 PRKCB BCL6 HK3 CEP120 ST3GAL1 ZDHHC11 MARCHF1 PLEKHF2 GPR107 EHBP1 ARMS2 NT5DC3 RPS6KA2 AVPR1B PDE4C CACNA2D1 AKR1C3 PRR5L ABHD5 FRY KLHDC4 FRK PDZRN4 ZMIZ1 TPRG1 DIP2C CACNG2 ACBD6 CFAP144 SLC24A1 ACVRL1 TNNI3K KIAA0513 ACVR1 EPS8L3 BNC2 PRF1 EIPR1 PON3 HNF4A PACS1 DNHD1 CHD6 CNTRL TARS3 CYP17A1 TXNDC11 LSM1 UNC93A EI24 COL4A4 DPYSL2 MACROD2 WDTC1 LIMS2 ZNF554 EIF3D BTD TSPAN5 PCSK2 NUP210 ZBTB40 TMEM14B APMAP TMEM63B ICOSLG DCLRE1C SH2D4B SMYD3 LDB3 KIAA1210 SLC39A3 RNF43 CFAP54 MYO5B OVCH1 KLF8 LGI2 KAZN HEY1 NOBOX TLR2 TBC1D1 TFCP2L1 PHACTR2 CA10 KAT6A TMEM179 LYG1 PCLO PDS5B RAG2 B3GALT5 RHBDF2 COX16 SIDT2 HS3ST6 ADAMTS1 LHPP FABP5 ACSM1 LAMTOR2 REV1 GNRH2 N4BP2L2 ARNT2 ANKRD44 TMEM72 BFSP2 PPP1CC ZMYM3 FAHD2A SFRP4 DENND2D LASP1 TRAM2 SLC25A35 LIMD1 ZNF44 SLC35E3 TEX29 ABLIM1 DAB2IP TCF20 XXYLT1 HSPA12A ADGRF5 NOS1 SDF4 ADAM17 HOXB3 MRPL37 MKLN1 CNNM2 KCNS3 IRF2BPL FUBP3 IDUA NOSTRIN TRAK1 CDS1 TRIQK PCBP3 ELAVL4 UBASH3B RNF130 RTEL1 GRXCR1 RWDD1 TOMM34 DNAJB12 CKAP5 KIF6 ATE1 RERG SGCD CDH2 POU2F1 NKX6-1 BNIP2 C1orf94 CREBBP HERC2 MFAP3 PHACTR3 CILP2 TRPC3 CHN1 SPTBN1 PNPLA1 XYLT1 SRSF1 THEM5 GALNT2 NOX4 HPX RPRML PRDM2 ITPKB HSPA9 RUNX1 KRT77 ABCA13 TCHP TTC7B SCEL XKR4 MCTP2 CACNA2D3 NTNG2 EIF3E SFXN1 SLC37A1 CNTN5 KLF13 WSCD1 APPL2 SNTG2 MITF KDM5C DERL1 MFN1 TTLL2 E2F3 MYCBPAP ERICH6 WBP2NL CPXM2 TTLL12 GZMB BLVRB KCTD1 DIO2 CCDC63 RIN2 CIMIP1 RAD21L1 SCARB1 IRF2 PCDHGA12 NFATC1 DLD SULF2 EMILIN2 RIT1 MAPK8 MALRD1 RAB32 FAF1 TLK1 SPMIP8 SERPIND1 SKAP1 FAM76A RYR1 OR2A5 ZNF335 ADIPOR2 PIP4K2A NRXN2 CLIC6 CACHD1 LHFPL6 OTP SSBP2 ABL2 MRAS GPAM PRLR CEP57L1 THEMIS DTX2 ANKS1B VPS16 MMAA EIF4G1 NOX3 MYLK SORL1 PLAC1 COL23A1 UBE2F NPTXR CDH4 TINAG PLA2G2A EBF1 CEBPB ANKRD27 BST2 TMEM132B NDUFA10 IGF1R ZC3H18 IGSF11 COL26A1 INPP5B SERBP1 LARP1 CPO AMPD3 SYT3 DLGAP4 RPS21 LIG1 CHST11 SURF2 DUSP10 DCLK1 FAM117A BCAS1 STIM2 SGIP1 ERVK3-1 SEC14L1 LMNB1 DSTYK STOX2 BASP1 PRDM6 SPOP MAPK10 RPL39L POU2AF1 ADCY9 ADGRA1 CCNJL MPZL2 DIDO1 PLCG1 EPHB2 EPS8 PDE1A TLDC2 BSN SLA2 STX17 SND1 SLC38A4 COPS4 EYA2 ABCD4 NRG2 PACC1 STARD5 TBCK ASB18 SHPRH HSD17B2 DOCK1 DNMT3A CENPF MCCC1 PMS1 TJP3 SLC12A3 DYNC1I1 PLEKHO1 TRPM3 NIPAL1 STK39 CBFA2T2 ZNF680 SEMA4B FIBIN COL24A1 IGSF10 PCBD1 LRSAM1 KATNBL1 NLGN4X CNFN PLCG2 CHRM5 IPO7 SPMIP2 ADGRD1 MSI2 SIK3 PKD1L2 QPCTL KLHDC7A PNLDC1 DGKD SLC35H1 DLEU7 STX8 CDK13 HHIPL2 EMP1 AQP7 ADH7 PRSS41 S100A2 SYNJ2BP-COX16 ETFA MUC17 MSH2 EFNB2 ZDHHC14 QKI SCFD2 SMARCE1 MT4 AGBL3 NPAP1 PCDH12 CAPN9 ETV5 CALN1 AEBP2 PAK3 SMU1 IGF1 MAP3K14 KDELR3 MIMS1 POLR2M MARCHF10 BMP7 LPCAT1 DRC3 ADARB2 SEC61G APBB1IP ERI3 SLC30A10 GMEB2 PMEPA1 ZNF362 USP46 SCOC MYT1L ZNF462 OTOF PALD1 SLC6A13 HS3ST5 DNAH11 KCNH8 PSMB2 ANKRD50 KCNT1 E2F6 CYREN GRID1 LSAMP PPP1R12B VPS41 SPMAP2 TGM3 ERVH48-1 RAB11FIP4 NDFIP1 SPIRE1 CEMIP GRIK2 CTSF SLC35G1 NAALAD2 ST8SIA3 FZR1 AQP1 ADCY4 ARHGAP24 ESR1 SLA SPECC1 CNTN1 ACOX2 PSD2 GREB1L GADL1 NDRG4 AKAP6 BANK1 TMEM161B RTN1 SORCS1 RBMS3 NR5A2 ADD2 KHNYN ENTPD5 DNAH1 SHISA5 PKP3 ZNF638 RBM39 PIEZO2 ADGRD2 FAM135B PCDH8 FAM114A2 ARHGEF17 C6orf58 C1orf52 GFOD1 ERP44 ADAM2 SLC14A2 GNB1L ARHGEF7 UGCG DKK3 CDK5RAP1 DCTN2 HSPA12B TNNT2 NLRP3 COMMD2 LCMT1 EPHA4 AXIN1 ABCC5 RAP1GAP2 CA8 LRRC58 CCN5 TSPAN9 MAMDC2 PEX11G POU6F2 CTXND1 FRMD4A DPY19L1 RPH3AL TSPAN16 GZF1 PLPP3 FANK1 SH3PXD2A LIG4 DOC2A VANGL2 JAK1 LTBP2 HPN SESTD1 PDZD7 TUBG2 NT5M GNA12 UBE2D2 SEMA7A IL33R AADACL3 SPG7 PTBP3 PLCXD3 PLCL1 PPM1H KCNN2 HEPN1 HSF2BP LMO4 ENAH P2RY6 MCU RAD23B YTHDC2 DCST2 HBE1 RAPGEF6 NTN4 ST3GAL3 LRRC7 CPVL OR52B2 THOC5 CEP164 ALDH1A1 FAM124A CEP112 SEC11A CATSPERT ATP6V0A4 EIF4H TLR5 STC2 NLRC5 INPP4A CRY1 OAS3 UNK PTPN3 SYCE1L TAPT1 MARCHF3 OMD NPLOC4 FBXO32 WWOX MATN2 CKMT2 CCL28 CAB39L PNMA8A DOCK10 LNPK CCDC85C MERTK USPL1 SLCO2A1 ANKS3 FARS2 CERCAM SPCS2 COL27A1 CARD14 CDK14 GNB1 PER2 SLC2A10 TEX51 COLGALT2 ST3GAL5 CACNA1E FSD2 FGF14 ZNF568 SLC28A3 ZNF407 GRIK4 SMO SH2B3 MRPS15 MIGA2 RPP25 RNF220 DARS1 TGM6 CDH19 NCOR2 CLDN5 MED12L OR11L1 GRM2 ARAP1 NEK5 ADAM12 BARX2 PAX2 SLC35G2 DENND2B ENTR1 MYRF HIVEP1 RP1 PSTPIP2 FAM13C VWA3B NFXL1 CTNND2 ATXN7L1 MAP1B DPP9 PRSS38 PCP4 LUZP4 SNX30 KCNK13 CCDC22 SLC35D2 GRIP1 TEX2 AXDND1 TBX20 CLEC2L ASB15 MROH9 EPC2 NTM KCNMA1 CTBP2 ECD IGFBP1 FCHO2 SPIDR DNAH17 NRG3 ZAN FLT1 ABHD6 UPP1 APP FAM163B MDFI PALLD PBRM1 SETD3 SUMF2 FERMT2 SRSF12 MRPS22 MDM4 NDUFS4 DPYSL5 LRRTM3 ARHGEF18 KRT35 HPS1 STK10 NLGN1 P3H2 TCF3 MAP3K3 GSG1L FAM120B THADA CRAMP1 CYLD RADIL RPS3 DRC2 HYPK CARTPT SLC49A4 CACNB2 NPHP4 SS18L1 MROH2B KIF27 NSUN4 ATG2A RNASE12 PDCD2 CAMTA1 TANK GTF3C1 LYRM4 PDE4D HDLBP CLVS2 CNTN2 ZNF730 NCAPG2 TRIM14 PSAT1 CNOT6L BPTF RAD54L MYOZ3 EIF4G3 TMEM108 CDH13 PIK3CA NABP2 SLC7A6 ZC3H14 LECT2 MYH7B CBLN4 TRIM59 STAMBP ARHGAP32 ROPN1 PLEKHH2 AGBL4 SMKR1 MACF1 BCL3 CSMD3 ZNF536 SH3BP5L COPRS ADGRG5 RBFOX1 SYT1 POLR1B VPS45 MAGEL2 BPIFB4 PMPCB ARHGEF37 EGFR KCNG1 SLC16A7 APBA2 NRG4 KIT ANKS6 PCDHB15 ADCY6 TRARG1 PTGR3 EPC1 AGRN CHD7 NDRG1 COL14A1 C11orf96 BIN1 SCART1 TPBG PFDN1 SSH3 CRNN SOX30 ASTN2 HERPUD2 IGHMBP2 FAM184B NELFB ATP10B SLC38A1 NECAB1 ARHGAP15 NXT1 CBX6 DOCK2 PAK5 CNPY1 KIF16B COL3A1 TLN2 HMCN2 CMTM3 NOM1 MNS1 SOX5 BTAF1 LYST FNDC3B PGLYRP2 ANKRD31 POU2AF2 INHBE CLMN CCDC175 CFAP61 ST8SIA1 SEL1L3 PRELID3B RFC1 KIRREL1 ZDHHC5 SRRM4 NFE2L3 CBLB NID2 CDK12 ALK TYRP1 SPTLC3 GFRA1 SNX2 TMEM244 DEPDC5 KCNB1 RAB11FIP3 POLR3E ANKRD60 GLI2 MBD6 PDE6H PLXNA4 SRGAP2B CRYGN BORA SLC37A3 SEC24C CLSTN2 MLXIPL PDCD7 CEACAM4 ALG9 C2orf66 FGFR2 MTHFD1 GABRB3 CDPF1 AFF3 ZPLD1 SMAP2 ZFAT TMCC3 DYNLRB1 LMNB2 ARMC9 ANKRD33 ELF1 CLPTM1L ZC3H12D TLCD4 SKI TMEM232 EGLN3 PMAIP1 TENM3 HIF3A SAMHD1 SMAD3 CD2BP2 CGRRF1 RCAN2 ESPN DNAL4 CAPN5 RMND1 BCL2L13 NFU1 PCDH1 NCOA2 PPP5C TTC9C CSNK2A3 PTPN11 TEC TAFA5 MPL LRCH1 RGS20 VIPR2 IMPDH1 VAT1L SIN3B MIER3 DEF8 PAPPA2 RPE65 MISP HDAC1 NEK6 OTULINL NR1D2 SMURF1 STMND1 PCARE PDZD2 RGS9 CITED2 RNH1 GATA2 RSPRY1 ASXL2 NEK3 SYNJ2 MYO9B ST3GAL2 GTSF1L PMFBP1 MIA3 LDB2 A3GALT2 TMEM50B MOCS2 SBF1 RARS2 CD2AP NLN MMP9 DAB1 APCDD1L RUVBL1 MRPS24 ST7 DNA2 TMEM250 FAM163A KCNC1 UTF1 UCK1 OSBPL2 LY86 ALDH1A2 ATP6V0C AHCY RDH12 COPZ1 STAB2 EPHB4 DNAH5 DAPK2 SLC1A2 ZNRF4 MASP2 ATP7B CFAP221 DUSP23 RPGRIP1L AGPAT3 RPS6KC1 KCNN3 RCN1 CPNE1 SPOCK1 SPATA31A6 CSTF2T NOP56 SEMA6D GLRX3 RSPH3 INAFM1 ZCCHC4 CTRC OR5B21 CABLES1 TLE4 ABCC1 ZFPM2 CDHR2 GBE1 SH3PXD2B TACC2 CRADD IMPA2 FBP1 TOP1 CLCN3 SECISBP2 ZIC5 TRAPPC9 SMOC2 CAMK2B NRXN3 KCNAB2 F11 ETFB FTCDNL1 VPS8 CPT1C RAB27B LIMCH1 SUPT5H OCIAD1 OSBPL5 NELFA SORBS1 RPH3A SUPT3H RPL19 KCTD2 MROH8 CCL27 POM121L2 TBCD TMEM120B PTGFR SORD PROK1 CTIF ZNF189 PRTG LIMK1 CPE UBR4 GRIA3 FBXW11 CTDSPL C12orf42 DOCK8 TOX2 RASA3 AURKAIP1 LPAR3 TEX19 ARSB DHX38 HIVEP3 SHANK2 LAMA5 CCKAR MSRB2 SDK1 RPS26 EIF5 UNC13C OLFM1 CLDN18 ALOX5AP POLQ RFX5 ECE1 UTP20 PLAU GFI1B SCN7A MAML3 DDX39A GPR139 SLC4A4 ART3 JCAD GMFG ZNF506 SEMA6C CCDC171 CDC25C GFPT2 TNFRSF21 WWP1 C10orf120 SYNE1 PRKCH CEP43 ZNF232 PIK3R3 CDH9 PTPRZ1 TFEB PLAGL2 LYZL1 FYB1 ZBTB35 S100B PAQR5 LDLRAD4 FAT4 ADAMTS8 AK5 PER1 PLPP4 IFT74 PKNOX2 DBF4B SEMA3E CCDC149 TARBP1 VCX BATF FER ENTREP1 ARRB1 DMRTB1 PTPDC1 CLOCK OOSP2 HES5 TREH DNAH9 KIF26B LIPC IL19 MATN4 TBCA CNTNAP2 CPNE8 HSH2D NDE1 MEGF8 FCRL1 DPH6 SLC6A19 MYO1B TESC LSS DDIAS CYP27A1 FNBP1 CPNE2 CELF2 SMG7 KCNQ3 PRPF40B IMMP2L RANBP3L
